Gene lists read by software from the paper's tables and supplementary files (Rummagene). Names were converted to human gene symbols, whatever the organism studied; row order is not kept.

Genes (10): IL6, MYC, MAP2K1, FOS, CISH, SGK1, FGA, ATF3, MCL1, EGR1
Column: ijmsv18p0984.nxml--node
Caption: protein node, and the top 10 hub genes (IL6, MYC, FOS, EGR1, MCL1, MAP2K1, ATF**3**)  Top 10 hub genes with higher degree of connectivityIL6MYCFOSEGR1MCL1MAP2K1ATF3FGASGK1CISH

Paper: PMC7807177
